Paper: PMC10660840
Gene lists read by software from the paper's tables and supplementary files (Rummagene). Names were converted to human gene symbols, whatever the organism studied; row order is not kept.

Column: jitc-2023-007803supp001.xlsx-Day_8-Genename
Genes (587): ABCA3, ABCB1, ABTB2, ACE, ADAMTS10, ADCY1, ADD2, ADGRG6, ADGRL1, ADPRH, ADRB2, AFAP1, AFDN, AFF3, AHI1, AIM2, AKAP5, ALDH7A1, AMOT, ANK1, ANKRD35, ANXA1, ANXA3, APBA2, APLP2, APOBEC3H, APOBR, AQP3, ARAP3, AREG, ARHGAP12, ARHGAP31, ARHGAP32, ARHGAP9, ARHGEF11, ARRB1, ARSD, ASS1, ATM, ATP10D, ATP1A3, ATP1B1, ATP8B4, ATXN1, ATXN7L1, AUTS2, B3GALNT1, BAIAP2L1, BATF3, BCL2L11, BFSP1, BHLHE40, BMF, BMP1, BNIP3, BTG1, C1orf162, C3AR1, C8orf88, CABLES1, CAMK1, CARD6, CASS4, CCDC136, CCDC146, CCDC50, CCL5, CCNA1, CCNI2, CCR2, CCR5, CCR8, CD101, CD40, CD40LG, CD44, CD74, CD80, CD9, CDCP1, CDH1, CDK18, CDKL1, CDKL4, CDKN1A, CDKN2A, CDON, CEACAM1, CEBPE, CEP128, CEP170B, CHAC1, CHKA, CHN1, CHST7, CIITA, CLGN, CLU, CMBL, COCH, COL5A1, COL5A2, COL6A1, COL6A2, COL6A3, COL9A2, COLGALT2, COPZ2, CPNE2, CR1, CREB3L3, CREM, CRIM1, CRYBG2, CRYBG3, CRYGS, CSF2, CSF2RB, CTAGE6, CTNND1, CTSD, CTSF, CTSL, CYP4F22, CYSLTR1, DAPK2, DDX60, DEPDC7, DHRS3, DIXDC1, DLG5, DLL1, DMTN, DNAI3, DNAJC12, DOCK5, DPY19L2, DRAXIN, DSC1, DSCAML1, DUSP10, DUSP5, DYNC2H1, DYNLT3, E2F2, EBPL, EDA2R, EDARADD, EEPD1, EFCAB8, EGFL6, EHD4, ELL2, ENPP1, ENPP2, ENPP3, ENTPD1, EPB41L5, EPHA1, EPHA4, ERBB3, ERCC6, ERN1, EXD2, EXOC6B, EXPH5, FABP5, FAM184A, FAM81A, FAR2, FBXO44, FCER1G, FCGBP, FCGRT, FER, FGL2, FHL1, FILIP1L, FKBP5, FLT1, FLT4, FMNL3, FMO4, FN3K, FOXP3, FSD1, FUCA1, FUT7, FXN, GAB2, GAD1, GAS2L1, GATA3, GCNT4, GJB2, GLB1L3, GLS2, GLUL, GNA15, GNAO1, GNLY, GNPDA1, GOLGA8B, GOLGA8K, GOLGA8N, GOLGA8O, GOLGA8R, GOLIM4, GOLM1, GPR155, GPR174, GPR183, GRAMD2B, GRIP1, GRK4, GSAP, GTF3A, GZMB, H1-0, H1-1, H2AC4, H2BC3, H4C1, H4C4, H4C6, HAVCR1, HAVCR2, HBEGF, HEG1, HELZ2, HIP1, HKDC1, HLA-DOA, HLA-DPA1, HLA-DPB1, HLA-DQA1, HLA-DQA2, HLA-DQB1, HLA-DRA, HLA-DRB1, HLA-DRB5, HMCN1, HMGA1, HMGB1, HOMER2, HOPX, HPGD, HSF5, HSPG2, HYKK, ID2, IFI44, IFI44L, IFIT1, IFIT3, IFNGR2, IFT38, IGFBP4, IKZF2, IKZF4, IL10RB, IL12RB2, IL18R1, IL18RAP, IL23R, IL9R, INSIG1, IPCEF1, IRF5, IRS1, ISG20, ITGA1, ITGA6, ITGAD, ITM2B, ITM2C, JAG2, JHY, JUP, KAT2B, KCNA3, KCNC3, KCNC4, KIAA1549, KIF7, KIT, KL, KLF2, KLF3, KLF6, KLHL23, KLRB1, KLRC1, KLRC2, KLRC4-KLRK1, KPTN, KRT7, LAIR1, LAYN, LFNG, LIF, LOXHD1, LPAR6, LRP5, LRRN1, LYST, LZTFL1, MAGI1, MAN1C1, MAOA, MARCHF8, MARCKSL1, MATK, MCC, MCOLN3, MET, MICAL3, MMP11, MPZL2, MPZL3, MSC, MT-CO1, MT-CO2, MT-CO3, MTSS1, MYB, MYBL1, MYO1E, MYOF, MZB1, NABP1, NCKAP1, NCS1, NECTIN3, NEK6, NFKBIZ, NHS, NLRP3, NLRP6, NOD2, NOL4L, NOSIP, NPDC1, NPEPL1, NPIPB12, NPIPB5, NPL, NR4A2, NRBP2, NREP, NRIP3, NRP2, NRROS, NT5E, NTRK1, NUAK2, NUDT14, NXT1, OSBP2, OSBPL5, OTULINL, P2RX5, PALLD, PCBP3, PDCD1, PDCD4, PDE4A, PDE4B, PDE7B, PDLIM1, PDLIM2, PECAM1, PELI2, PER3, PFKFB2, PFKFB3, PFKFB4, PGGHG, PHLDA1, PIK3R6, PIP5K1B, PKD1L3, PLAU, PLCB1, PLCH2, PLEK, PLEKHA1, PLEKHG1, PLEKHG5, PLEKHO1, PLK2, PLPP1, PLS3, PLXDC1, PLXNA1, PLXNA2, PLXNA4, PLXNB2, PNPLA7, POLR3G, PPFIA3, PPFIBP1, PPFIBP2, PPM1F, PRDM11, PRDX4, PRELID2, PRG4, PRKCZ, PSTPIP2, PTGER2, PTGIR, PTGIS, PTP4A3, PTPRK, PWWP2B, PXN, PYGM, RAB15, RAB37, RAB38, RAP1GAP2, RASA3, RASGRF2, RASGRP2, RASGRP3, RBM38, REG4, RGL4, RGS1, RGS16, RHOC, RIMKLA, RIN3, RIOX2, RIPOR2, RNF215, ROBO1, RRAGD, RSAD2, RTKN2, RUBCNL, RUMY4, RUNX1, S100A4, S100B, S1PR1, SACK1G, SAMD4A, SAMSN1, SARDH, SCN2A, SCN4B, SCN9A, SDK2, SEMA3A, SEMA4A, SEMA4C, SEPTIN11, SERPINE1, SERPINI1, SESN1, SESN3, SETD7, SH3BP5, SH3RF2, SIGLEC10, SIPA1L2, SIRPB1, SLAMF1, SLAMF7, SLC17A9, SLC22A15, SLC22A17, SLC25A53, SLC35F3, SLC40A1, SLC43A2, SLC4A4, SLC5A5, SLC7A3, SLC9A9, SMAD7, SMPD3, SNX9, SOCS2, SOS1, SOX4, SPATA18, SPECC1, SPRY1, ST3GAL5, ST7, ST8SIA1, STAP1, STARD9, STAT4, STRIP2, STX3, STYK1, SULF2, SUOX, SUSD4, SVIL, SYNE2, SYNPO2, TBXA2R, TCAF2, TCEAL9, TCP11L1, TENM1, TERT, TFEB, TIAM2, TIGIT, TLR5, TMEM200A, TMEM44, TMOD2, TMSB10, TMT1A, TNF, TNFRSF11A, TNFRSF18, TNFRSF8, TNFSF10, TNFSF11, TNFSF12, TNFSF4, TNFSF9, TNNT3, TOGARAM2, TOX, TOX2, TP53I11, TP53I3, TP73, TPM1, TPM2, TPRG1, TRAT1, TRERF1, TRIB2, TRIM22, TRIP10, TRPM2, TSHR, TSHZ2, TSPAN2, TSPAN33, TUBA4A, TUBB2A, TVP23C, TXNDC17, UCHL1, USP44, USP6NL, VASH1, VAV3, VSIG1, WHRN, XCL1, XCL2, ZBP1, ZBTB10, ZBTB16, ZBTB7B, ZCCHC18, ZDHHC14, ZFHX3, ZFP36L1, ZFP69, ZG16B, ZMAT3, ZNF135, ZNF404, ZNF442, ZNF469, ZNF528, ZNF540, ZNF578, ZNF585A, ZNF605, ZNF704, ZNF75D, ZNF772, ZSCAN9

Column: jitc-2023-007803supp001.xlsx-Day_14-Genename
Genes (1910): AARD, ABAT, ABCA2, ABCA3, ABCA7, ABCB1, ABCC10, ABCC5, ABCG2, ABHD13, ABHD17B, ABHD6, ABI3, ABL2, ABLIM1, ABTB1, ABTB2, ACAT2, ACBD7, ACE, ACSS1, ACSS2, ACVR2B, ACYP1, ADA2, ADAM22, ADAM9, ADAMTS10, ADAP1, ADARB2, ADCK1, ADCY1, ADD2, ADD3, ADGRD1, ADGRL1, ADM, ADORA2B, ADPRH, ADRB2, ADSS1, ADTRP, AFDN, AFG2A, AFMID, AGTPBP1, AHI1, AHR, AHRR, AIF1, AIG1, AIM2, AK1, AK2, AK4, AKAP17A, AKAP5, AKNA, AKR1C3, ALDOA, ALDOC, ALG14, ALOX5AP, ALPK1, ANG, ANGPTL4, ANKLE1, ANKRD18B, ANKRD37, ANKRD42, ANKRD7, ANKS1B, ANKS6, ANLN, ANO9, ANP32B, ANP32E, ANTXR2, ANXA2, ANXA5, AOAH, APBA2, APBB1, APBB1IP, APLP1, APLP2, APOBEC3B, APOBR, APOL1, APOLD1, APPL2, AQP3, ARAP3, ARHGAP11A, ARHGAP11B, ARHGAP12, ARHGAP17, ARHGAP19, ARHGAP25, ARHGAP31, ARHGAP32, ARHGAP45, ARHGAP9, ARHGEF3, ARHGEF39, ARHGEF5, ARID3B, ARL3, ARL4A, ARL4D, ARMC12, ARRB1, ARRDC2, ARRDC3, ARRDC5, ARSD, ARSG, ASAH1, ASB2, ASF1B, ASIC1, ASPM, ASRGL1, ASXL2, ATAD2, ATAD5, ATG14, ATG16L1, ATL1, ATM, ATP10D, ATP13A3, ATP1B1, ATP23, ATP2A1, ATP6V0A1, ATP8A2, ATP8B2, ATP8B3, ATP8B4, ATXN1, ATXN7L1, AUNIP, AURKA, AURKB, B3GALNT1, B3GALT2, B3GNT8, BAG2, BARD1, BARX1, BATF3, BBC3, BCAS3, BCAT1, BCL2L1, BCL2L11, BCL2L12, BCLAF3, BEND4, BEND5, BFSP1, BICC1, BICDL1, BICDL2, BID, BIRC3, BIRC5, BIVM, BLM, BLOC1S5, BLVRA, BMF, BNIP3, BNIP3L, BOLA3, BORA, BRCA1, BRCA2, BRI3BP, BRIP1, BRME1, BSPRY, BTBD7, BTBD9, BTG1, BTG2, BTLA, BUB1, BUB1B, C12orf42, C16orf95, C17orf58, C18orf54, C1orf162, C1orf21, C1orf216, C1orf54, C20orf204, C22orf15, C2CD4D, C3AR1, C3orf52, C4orf46, C5orf34, C5orf63, C8orf88, C9orf40, CA11, CA9, CABLES1, CACFD1, CALCOCO1, CALHM6, CAPN12, CAPN3, CAPS, CARD6, CARD9, CASK, CASP1, CASS4, CASTOR1, CASTOR2, CATSPERG, CAVIN1, CAVIN3, CBX5, CCDC121, CCDC122, CCDC138, CCDC15, CCDC150, CCDC171, CCDC18, CCDC186, CCDC34, CCDC57, CCDC69, CCDC74A, CCDC88A, CCDC88B, CCL3L1, CCL4L1, CCL4L2, CCL5, CCNA1, CCNA2, CCNB1, CCNB2, CCND3, CCNE1, CCNF, CCNI2, CCNYL1, CCP110, CCPG1, CCR2, CCR4, CCR5, CCRL2, CD101, CD160, CD2, CD28, CD40LG, CD44, CD6, CD74, CD83, CD84, CD86, CD8A, CD96, CDC14A, CDC20, CDC25B, CDC25C, CDC42BPA, CDC45, CDC7, CDCA2, CDCA3, CDCA5, CDCA7, CDCA8, CDCP1, CDK1, CDK2, CDK4, CDKL4, CDKN2A, CDKN3, CDON, CDR2, CDT1, CEACAM1, CEACAM21, CEBPD, CEBPE, CELSR3, CEMIP2, CEMP1, CENPA, CENPE, CENPF, CENPH, CENPI, CENPM, CENPN, CENPO, CENPP, CENPQ, CENPU, CENPV, CENPW, CEP112, CEP128, CEP152, CEP43, CEP55, CEP57L1, CEP78, CERCAM, CERS4, CETN3, CFAP184, CFAP20DC, CFAP45, CFAP58, CHAF1A, CHAF1B, CHCHD2, CHD3, CHEK1, CHKA, CHKB, CHN2, CHRNA5, CHST12, CHST2, CHST7, CIAO2A, CIART, CIB2, CIITA, CIMAP1B, CIP2A, CIRBP, CIT, CITED4, CKAP2L, CKAP4, CKAP5, CKB, CKS1B, CKS2, CLCN7, CLEC12A, CLIC3, CLIP2, CLNK, CLSPN, CLU, CMIP, CMPK2, CMTM7, COL5A2, COL6A1, COL6A2, COL6A3, COL9A2, COLQ, COQ10B, COQ3, CORO1C, CORO6, CPAP, CPEB2, CPLANE1, CPNE2, CPNE7, CPPED1, CPT1A, CRACR2B, CREB3L3, CREBRF, CRELD2, CREM, CRIM1, CRISPLD1, CRMP1, CRY2, CRYBG3, CSF1, CSF2RB, CSNK1G3, CST7, CTH, CTNNAL1, CTNS, CTSD, CTSF, CTSH, CTSL, CTSO, CXCR4, CYB5R2, CYGB, CYP27B1, CYP2J2, CYP4F22, CYP4V2, CYP51A1, CYS1, CYSLTR1, CYTH1, CYTH4, DAPK2, DARS1, DBF4, DBF4B, DBI, DBN1, DCBLD1, DCBLD2, DCLRE1B, DDIAS, DDIT4, DDIT4L, DDR1, DDT, DDX11, DDX4, DDX5, DDX60, DEF8, DEK, DENND1C, DEPDC1, DEPDC1B, DEPDC4, DERA, DEXI, DGKG, DGKQ, DHCR7, DHFR, DHRS3, DIAPH3, DIP2C, DIXDC1, DLC1, DLGAP5, DMC1, DMRT2, DMTN, DNA2, DNAH11, DNAJB9, DNAJC18, DNAJC3, DNAJC30, DNAJC5B, DNAJC9, DNASE1, DNPH1, DONSON, DPCD, DPH1, DPYD, DPYSL4, DRD2, DSCC1, DSG2, DSN1, DST, DSTN, DTL, DTYMK, DUSP10, DUSP2, DUSP3, DUSP6, DUT, DYNC2I2, DYNLT2B, DYRK1B, DYRK3, E2F2, E2F3, E2F8, EAF2, EBPL, ECT2, EEIG1, EEPD1, EFCAB11, EFEMP2, EFNA3, EFR3B, EGFL6, EGLN1, EGLN3, EHD1, EHD4, EIF4E3, ELAPOR1, ELL2, ELOVL4, ELOVL7, EME1, EMP1, ENG, ENGASE, ENO1, ENO2, ENPP2, ENPP3, ENTPD1, ENTREP3, EOLA2, EOMES, EPB41L2, EPDR1, EPHA1, EPHB3, EPHB6, EPSTI1, ERBB3, ERCC6, ERI2, ERN1, ESCO2, ESPL1, ESRP2, ESRRA, ETNK2, ETV6, EVA1A, EVA1B, EVI5, EVI5L, EXO1, EXOC6B, EXOSC8, EXPH5, EZH2, F5, FAAH2, FAAP24, FABP5, FADS1, FADS2, FAM110B, FAM111B, FAM117B, FAM131B, FAM13A, FAM13B, FAM161A, FAM162A, FAM184A, FAM216A, FAM234A, FAM234B, FAM241B, FAM53B, FAM81A, FANCB, FANCC, FANCD2, FANCI, FANCM, FAR2, FAXC, FBF1, FBL, FBRS, FBXL6, FBXO15, FBXO2, FBXO32, FBXO43, FBXO44, FBXO5, FBXO6, FCER1G, FCGBP, FCGRT, FCMR, FDFT1, FDPS, FEN1, FES, FGF11, FGFBP2, FGFRL1, FH, FHIP2B, FICD, FIGNL1, FILIP1L, FIRRM, FKBP5, FKBPL, FLT1, FMNL3, FNDC10, FNTB, FOXB1, FOXM1, FOXO3, FOXP1, FOXP3, FOXRED2, FRMD5, FSCN1, FSD1, FUCA1, FUOM, FUT7, FYN, FYTTD1, G0S2, GABARAPL1, GAD1, GADD45B, GADD45G, GALNT12, GALNT18, GALNT3, GALNT6, GAPDH, GAS2L1, GAS2L3, GAS6, GAS7, GATA6, GBE1, GCA, GCAT, GCNT1, GCNT2, GEMIN2, GFPT2, GGCT, GGH, GGTA1, GIMAP1, GIMAP6, GIMAP7, GINS1, GINS2, GINS3, GINS4, GIPC1, GIPC3, GJB2, GJC1, GJD3, GLA, GLB1L2, GLB1L3, GLIPR1, GLUL, GMNN, GMPS, GNA15, GNAI1, GNB3, GNG8, GNLY, GNPDA1, GOLGA2, GOLGA7B, GOLGA8B, GOLM1, GPA33, GPCPD1, GPI, GPN3, GPR137B, GPR146, GPR171, GPR183, GPR19, GPR55, GPR87, GPRIN3, GPSM2, GRAMD1A, GRAMD1B, GRAMD1C, GRB10, GRINA, GRK3, GRK4, GSTM1, GSTM3, GTF2IRD2, GTF2IRD2B, GTSE1, H1-0, H1-1, H1-2, H1-3, H1-4, H1-5, H2AC11, H2AC12, H2AC14, H2AC16, H2AC17, H2AC20, H2AC6, H2AX, H2AZ1, H2AZ2, H2BC12, H2BC21, H3C12, H3C2, H3C3, H3C8, H4C3, H4C5, HACD1, HACL2, HADH, HARBI1, HASPIN, HAUS1, HAUS4, HAUS8, HAVCR1, HCST, HDAC11, HDAC4, HDHD5, HEATR9, HEG1, HELLS, HELZ2, HERC6, HHAT, HIC1, HILPDA, HIP1, HIP1R, HK2, HKDC1, HLA-DMA, HLA-DMB, HLA-DOA, HLA-DPA1, HLA-DPB1, HLA-DQA1, HLA-DQA2, HLA-DQB1, HLA-DQB2, HLA-DRA, HLA-DRB1, HLA-DRB5, HLA-E, HLTF, HLX, HMGA1, HMGB1, HMGB2, HMGB3, HMGCS1, HMGN5, HMMR, HMOX1, HMSD, HOMER1, HOMER2, HOXB2, HPF1, HPGD, HPRT1, HRH2, HROB, HS3ST1, HS3ST3B1, HSD17B6, HSPA1B, HSPA1L, HSPA2, HSPD1, HSPG2, HYKK, HYOU1, ID2, ID3, IDH2, IDUA, IER5L, IFFO1, IFIT1, IFIT2, IFIT3, IFITM3, IFNGR2, IFT122, IFT25, IFT56, IGF1, IGFBP2, IGFBP3, IGFBP4, IGFBP7, IGFLR1, IGSF9B, IKZF2, IKZF3, IKZF4, IL10RA, IL12A, IL12RB1, IL15, IL16, IL18BP, IL18R1, IL18RAP, IL21R, IL23R, IL26, IL27RA, IL2RB, IL3RA, IL9R, ILDR1, IMMP2L, IMPA2, IMPDH2, INCENP, ING2, ING4, INKA1, INPP5D, INPP5F, INSIG1, INSIG2, IPCEF1, IPO5, IQCE, IQCK, IRAG2, IRAK2, IRF4, IRF5, IRF8, ISG15, ISL2, ITGA1, ITGA5, ITGA6, ITGAM, ITGB3BP, ITGB4, ITM2B, ITM2C, ITPKA, ITPKB, ITPR2, ITSN1, JADE3, JAG2, JAM2, JAM3, JAML, JCHAIN, JPH4, JUNB, JUP, KANK3, KAT2B, KATNAL1, KBTBD11, KCNA3, KCNC4, KCNIP2, KCNK1, KCNQ1, KCTD12, KCTD19, KCTD3, KDM4D, KDSR, KIAA0513, KIAA0825, KIAA0930, KIAA1958, KIF11, KIF14, KIF15, KIF18A, KIF18B, KIF20A, KIF20B, KIF22, KIF23, KIF2C, KIF4A, KIFC1, KIFC2, KIR2DL4, KIR3DL2, KIRREL2, KIT, KLC2, KLF2, KLF6, KLF8, KLHDC7B, KLHL13, KLHL22, KLHL23, KLHL24, KLHL25, KLHL32, KLHL33, KLRB1, KLRC2, KLRC3, KLRC4, KLRG1, KLRK1, KMT2B, KMT5B, KNSTRN, KNTC1, KPNA2, KRT7, KRT79, KRT81, KRT86, L2HGDH, LACC1, LAIR1, LAIR2, LAMB3, LAMP1, LAPTM5, LAT2, LAX1, LAYN, LDHA, LDLR, LEPR, LFNG, LGALS1, LHFPL6, LIG1, LIG4, LIME1, LIMK1, LIN9, LINGO3, LLGL2, LMCD1, LMNA, LMNB1, LMNB2, LMO7, LNX1, LONP1, LPAR5, LPAR6, LPXN, LRATD2, LRP12, LRP5, LRR1, LRRC1, LRRC42, LRRC56, LRRC8D, LRRCC1, LRRN3, LSM4, LSM5, LSR, LTA4H, LTB, LY6E, LY86, LYRM4, LYSMD4, LYST, LZTFL1, LZTR1, LZTS3, MACIR, MACROD1, MAD2L1, MAF, MAGI1, MAN1C1, MANEAL, MAP1A, MAP3K12, MAP3K20, MAP3K8, MARCHF2, MARCHF3, MARCHF8, MARCKSL1, MAST1, MATK, MC1R, MCC, MCM10, MCM2, MCM3, MCM4, MCM5, MCM6, MCM7, MCM8, MDGA1, MED12L, MELK, MESP1, MFNG, MFSD1, MGAT4B, MGAT5, MGAT5B, MGST2, MICAL1, MICAL2, MICAL3, MICALL2, MIGA2, MIMS1, MIMS2, MIOS, MIS18A, MIX23, MKI67, MMAB, MMP25, MMS22L, MND1, MNMIP1, MPI, MPIG6B, MPP7, MPZL1, MPZL2, MPZL3, MRC2, MRPL13, MRPL17, MRPL37, MRPL39, MSC, MSH6, MSMO1, MT1G, MT3, MTFP1, MTFR2, MTUS1, MUC1, MVK, MXD3, MXD4, MXI1, MYB, MYBL2, MYCBP, MYH10, MYH11, MYL6B, MYO18B, MYO1A, MYO1B, MYO1E, MYO3B, MYO6, MYOF, MYOM2, MZB1, MZT1, MZT2B, N4BP3, NAB1, NACC2, NAGK, NAGS, NAMPT, NAP1L3, NASP, NBL1, NBPF1, NBPF12, NCAPD2, NCAPD3, NCAPG, NCAPG2, NCAPH, NCF2, NCKAP5L, NCKIPSD, NCR2, NDC1, NDC80, NDRG1, NDUFB4, NECAB1, NECAB3, NEIL3, NEK2, NEK3, NEK6, NEK8, NELL2, NET1, NEU1, NEXN, NFAT5, NFATC3, NFIL3, NFKBIZ, NHLRC4, NHS, NIPA1, NLK, NLRC3, NLRP6, NME1, NME1-NME2, NMT2, NMUR1, NOL3, NOL4L, NOSIP, NOSTRIN, NPL, NPTXR, NR1D2, NR3C1, NRBP2, NREP, NRIP3, NRM, NRN1, NRROS, NSD2, NT5DC2, NTAQ1, NTRK1, NTRK2, NUCB2, NUDT1, NUDT11, NUDT14, NUDT6, NUF2, NUP35, NUP37, NUP58, NUSAP1, NXN, OAF, ODAD4, ODAPH, OIP5, OLFM2, ORAI2, ORC1, ORC6, OSBP2, OSBPL1A, OSBPL5, OSBPL6, OSTM1, OTUB2, OTULINL, P2RX4, P2RY10, P3H4, P4HA1, P4HA2, PAICS, PALD1, PALLD, PALM2AKAP2, PAOX, PAQR8, PARP12, PARPBP, PASK, PAXIP1, PAXX, PBK, PBXIP1, PCED1B, PCLAF, PCMTD2, PCNA, PCSK6, PCSK7, PDCD1, PDCD1LG2, PDCD4, PDE3B, PDE4A, PDE4B, PDE4D, PDE4DIP, PDE7B, PDK1, PDK2, PDLIM1, PDLIM2, PECAM1, PERP, PFKFB2, PFKFB4, PFKL, PGAM1, PGBD1, PGGHG, PGK1, PHACTR2, PHC1, PHEX, PHF1, PHF7, PHGDH, PHLDA2, PHLDA3, PHOSPHO1, PI16, PI4K2A, PI4K2B, PIF1, PIK3IP1, PIK3R3, PIK3R6, PIMREG, PINK1, PIP5K1B, PIP5K1C, PITPNM1, PIWIL4, PKM, PKMYT1, PKP4, PLAUR, PLCB1, PLCH2, PLCL1, PLCXD1, PLEK, PLEKHA1, PLEKHF1, PLEKHG1, PLEKHG4, PLEKHN1, PLEKHO1, PLK1, PLK2, PLK3, PLK4, PLOD2, PLPP1, PLPP5, PLS1, PLS3, PLTP, PLXNA1, PLXNB1, PM20D2, PMCH, PNMA2, POC1A, POFUT4, POLA1, POLA2, POLD1, POLD2, POLD3, POLE, POLE2, POLQ, POLR2H, POPDC2, POR, POU2F2, PPA1, PPFIA4, PPFIBP1, PPFIBP2, PPIA, PPIH, PPIL1, PPM1F, PPP1R13L, PPP1R15A, PPP1R3B, PRC1, PRDM11, PRDX2, PRDX3, PRDX4, PRELID2, PREX1, PRF1, PRIM1, PRIM2, PRKAR1B, PRKCA, PRKCH, PRKCZ, PRKRA, PROCR, PROS1, PRPF40B, PRR11, PRR5L, PRRT3, PRSS23, PRSS36, PRXL2B, PSD, PSEN2, PSMA6, PSMC3IP, PSMG1, PSRC1, PSTPIP2, PTCH1, PTGER2, PTGES2, PTGIR, PTMA, PTP4A3, PTPN3, PTPN4, PTPRF, PTPRK, PTPRM, PTPRN, PTTG1, PUS7, PWWP2B, PXMP2, PXN, PXYLP1, PYGL, PYHIN1, RAB11FIP5, RAB13, RAB20, RAB32, RAB38, RAB3D, RAB40B, RAD18, RAD21, RAD51, RAD51AP1, RAD51C, RAD54B, RAD54L, RADX, RAMP1, RAN, RAP1GAP2, RARG, RASAL3, RASGEF1B, RASGRF2, RASGRP3, RBKS, RBMS2, RBMS3, RCBTB2, RCC1, RCCD1, RCN3, RDH10, RDM1, REEP4, REEP6, REG4, RELL2, RENBP, RETREG1, RFC2, RFC3, RFC4, RFC5, RFESD, RFX2, RFX8, RGL2, RGS1, RGS10, RHBDD2, RHBDF2, RHEBL1, RHOBTB1, RHPN2, RILP, RILPL1, RIMKLA, RIMKLB, RIMS2, RIMS3, RIN3, RIOX2, RIPK3, RLN2, RMI1, RMI2, RNASE6, RNASEH2A, RNASEH2B, RNASEL, RNF11, RNF130, RNF144A, RNF207, RNF215, ROBO1, ROGDI, ROPN1L, RPA3, RPL39L, RPLP0, RPP30, RPS3A, RPS4Y2, RPS6KA5, RRAGD, RRAS2, RRM1, RRM2, RSAD2, RSRP1, RTTN, RUBCN, RUBCNL, RUMY1, RUMY2, RUMY3, RUMY4, RUVBL2, S100A10, S100A4, S100A6, S1PR1, S1PR2, SAAL1, SACK1D, SACS, SAMD12, SAMHD1, SAMSN1, SAP25, SAP30, SAPCD2, SASH1, SASS6, SCARF1, SCARF2, SCD, SCLY, SCMH1, SCML4, SCN9A, SDK2, SEH1L, SELENOM, SELENON, SEMA4A, SEMA4C, SENP7, SERPINB9, SESN1, SESN2, SESN3, SESTD1, SETD1B, SFXN2, SGCB, SGK1, SGO1, SGO2, SGPP1, SH2B2, SH2B3, SH2D1A, SH3BP5, SH3TC1, SHCBP1, SHF, SHMT1, SIPA1L3, SKA2, SKA3, SKIL, SKP2, SLAMF1, SLAMF7, SLBP, SLC12A6, SLC14A1, SLC15A2, SLC16A1, SLC16A14, SLC17A5, SLC17A9, SLC1A4, SLC22A15, SLC25A1, SLC25A10, SLC25A20, SLC25A4, SLC25A40, SLC25A45, SLC25A5, SLC25A53, SLC26A1, SLC26A4, SLC27A1, SLC27A2, SLC27A4, SLC29A1, SLC29A3, SLC29A4, SLC2A1, SLC2A11, SLC2A3, SLC33A2, SLC35D2, SLC35E4, SLC36A4, SLC37A4, SLC38A7, SLC41A2, SLC43A2, SLC43A3, SLC44A2, SLC45A4, SLC4A11, SLC6A16, SLC7A1, SLC7A3, SLC8A1, SLC8B1, SLFN11, SLFN5, SMAD7, SMC1A, SMC2, SMC4, SMCO4, SMIM10, SMIM10L2A, SMIM3, SMIM43, SMKR1, SMPD1, SMPD3, SMPDL3A, SMTN, SMURF2, SNAP25, SNAPC1, SNCA, SNN, SNPH, SNRPB, SNRPD1, SNRPE, SNX24, SNX9, SOD1, SORD, SORT1, SOS1, SOX13, SOX18, SOX4, SPAG4, SPAG5, SPAG6, SPC24, SPC25, SPDL1, SPECC1, SPEF2, SPNS2, SPNS3, SPSB1, SPSB2, SPSB3, SPTBN1, SPTBN5, SQOR, SQSTM1, SREBF1, SRGAP3, SSBP2, SSX2IP, ST3GAL5, ST7, ST8SIA1, STAG3, STAM, STAT4, STC2, STING1, STK17B, STK32C, STK33, STK36, STMN1, STOX1, STRIP2, STX1A, STXBP1, STYK1, SUOX, SUSD4, SUV39H1, SUV39H2, SVIL, SYCE2, SYDE1, SYNE1, SYNE2, SYNE3, SYNPO2, TADA2B, TAGAP, TAGLN2, TANC2, TASL, TBC1D17, TBL1X, TBX6, TCAF2, TCEAL9, TCF4, TCN2, TCTA, TDRD7, TECPR2, TEDC2, TENM1, TENT4B, TERT, TESMIN, TESPA1, TEX9, TFEB, TFRC, THBS4, THEM5, THEMIS2, THOC3, THRA, TICRR, TIFA, TIGAR, TIGIT, TIMD4, TIPIN, TJP2, TK1, TKTL1, TLCD3A, TLE6, TLR5, TMC6, TMEM106C, TMEM107, TMEM116, TMEM120A, TMEM140, TMEM143, TMEM150A, TMEM175, TMEM18, TMEM185A, TMEM200A, TMEM204, TMEM229B, TMEM45A, TMEM50B, TMEM65, TMEM71, TMEM86A, TMEM97, TMOD1, TMPRSS13, TMPRSS3, TMSB10, TNFRSF10D, TNFRSF11A, TNFRSF14, TNFRSF18, TNFRSF19, TNFRSF25, TNFRSF4, TNFRSF8, TNFRSF9, TNFSF12, TNFSF13B, TNFSF14, TNFSF4, TNFSF8, TNFSF9, TNIP3, TNK2, TNS3, TNS4, TOGARAM2, TOLLIP, TOM1, TOP2A, TOPBP1, TOX, TOX2, TP53I11, TP53I3, TP63, TPGS2, TPI1, TPM4, TPMT, TPRG1, TPRG1L, TPRKB, TPX2, TRAIP, TRAM2, TRAPPC14, TRAT1, TREML2, TRERF1, TRIB1, TRIM22, TRIM3, TRIM44, TRIM47, TRIM52, TRIM62, TRIM9, TRIP13, TRIT1, TRO, TROAP, TRPM2, TSC22D1, TSEN54, TSHR, TSHZ2, TSNARE1, TSPAN14, TSPAN17, TSPAN32, TSPAN4, TTC28, TTC39C, TTC7B, TTC9, TTK, TTLL11, TUBA1A, TUBA1B, TUBA1C, TUBA4A, TUBB, TUBB3, TUBB4B, TUBB6, TUBG2, TUFT1, TULP4, TVP23C, TXN, TXNDC17, TYMP, TYMS, U2AF1L4, UBALD1, UBE2C, UBE2E3, UBE2F, UBE2S, UBE2T, UCK2, UNC119, USP1, USP35, USP37, UXT, VAMP2, VASH1, VCAM1, VCPKMT, VDAC3, VDR, VEGFA, VIM, VLDLR, VMAC, VNN2, VPS18, VRK1, VWA1, WDHD1, WDR45, WDR54, WDR76, WDR81, WEE1, WFS1, WHAMM, WHRN, WNT11, WNT5B, WWC3, WWP1, WWTR1, XAF1, XCL1, XCL2, XRCC2, XYLB, YBX1, YBX3, YEATS2, YEATS4, YPEL5, YWHAQ, ZBP1, ZBTB16, ZBTB20, ZBTB38, ZBTB46, ZBTB7B, ZC3H12A, ZC3HAV1L, ZCCHC18, ZCWPW1, ZDHHC14, ZFP36L1, ZFP41, ZFP69, ZFTA, ZFTRAF1, ZFYVE28, ZG16B, ZGRF1, ZMAT1, ZMAT3, ZMYND10, ZNF273, ZNF30, ZNF32, ZNF329, ZNF333, ZNF367, ZNF395, ZNF425, ZNF428, ZNF442, ZNF449, ZNF469, ZNF501, ZNF502, ZNF513, ZNF517, ZNF528, ZNF530, ZNF540, ZNF541, ZNF554, ZNF573, ZNF582, ZNF583, ZNF652, ZNF670, ZNF714, ZNF75D, ZNF764, ZNF784, ZNF786, ZNF80, ZNF879, ZNF93, ZNFX1, ZNRF1, ZP3, ZRANB3, ZSCAN18, ZSCAN2, ZSWIM8, ZWINT
